Paper: PMC10725028
Source: Rummagene, which extracts columns of genes from supplementary tables. Genes are given as human symbols even where the study used another organism, and not in the table's order.

Column: 12974_2023_Article_2988.nxml--Target_gene
Caption: Icam-1Vcam-1SELEGapdhIL1BTNFIL6SELPMMP9GUCY1A1GUCY1B1PRKG1APRKG1BNOS3NOS1
Genes (11): PRKG1 TNF NOS3 IL6 SELP SELE NOS1 GUCY1B1 IL1B MMP9 GUCY1A1
